Gene lists read by software from the paper's tables and supplementary files (Rummagene). Names were converted to human gene symbols, whatever the organism studied; row order is not kept.

Genes (18): ESR2 FOXJ2 CPEB1 RARG NR1H3 RXRB STAT1 RARB RARA FOXF1 FOXJ3 PAX5 IRF3 ESR1 RXRA IRF2 NR1H4 STAT2
Column: mmc2.xlsx-Sheet2-Transcription_factor

Paper: PMC12256316
